Source: Rummagene, which extracts columns of genes from supplementary tables. Genes are given as human symbols even where the study used another organism, and not in the table's order.

Genes (22): FABP4, BHLHE41, MSR1, MS4A4A, C1QC, OLR1, FN1, VSIG4, ITGB8, CCL18, SFTPA2, CXCL3, GPNMB, B3GNT5, PCOLCE2, SCGB3A2, MARCO, IFI27, SCGB1A1, CXCL2, LPL, SERPING1
Column: pone.0071629.s001.docx-0-
Caption: pulmonary and peripheral blood samples, and the most highly regulated genes are shown in **table S1**  Most significantly regulated genes between pulmonary and peripheral blood samples. (DOCX)  Click here for additional data file

Genes (5): NCR3, NCAM1, NCR2, KLRK1, NCR1
Column: pone.0071629.s003.docx-0-Gene_Symbol
Caption: CD8 cells due to a higher proportion of NK cells in the pulmonary preparations (**Table S3**)  Expression of natural killer cell markers in blood and lung samples. (DOCX)  Click here for additional data file

Paper: PMC3747211
